Paper: PMC9886283 (part 151 of 238)
Gene lists read by software from the paper's tables and supplementary files (Rummagene). Names were converted to human gene symbols, whatever the organism studied; row order is not kept.

Column: Table1.XLSX-target_module_dn_symbol-Unnamed_107
Caption: Click here for additional data file
Genes (2422): A2M AAR2 AARS1 ABCA3 ABCB7 ABCC1 ABCC10 ABCC6 ABCC9 ABHD18 ABL1 ACAA1 ACACA ACAD10 ACADVL ACAT2 ACBD3 ACKR4 ACLY ACOT9 ACOX2 ACSF2 ACSL1 ACSM5 ACTB ACTL6B ACTR1B ACTR2 ACVRL1 ADA ADA2 ADAM11 ADAM30 ADAM9 ADAMTS2 ADAMTS6 ADAMTSL2 ADAP1 ADCK2 ADGRA2 ADGRB2 ADGRL4 ADH1C ADI1 ADIPOR2 ADM2 ADNP ADNP2 ADORA2B ADORA3 ADPRM ADRB1 ADSS2 ADTRP AGAP1 AGAP2 AGBL5 AGFG1 AGGF1 AGK AGO1 AHSA1 AIMP2 AJAP1 AK2 AKAP10 AKAP7 AKR1A1 AKR1B1 AKR1B10 AKR7A2 ALAS1 ALDH18A1 ALDH1A1 ALDOA ALOX5AP ALOXE3 ALPK3 ALPL AMBRA1 AMD1 AMIGO2 AMOT AMPH AMZ2 ANAPC10 ANAPC13 ANAPC15 ANAPC5 ANGEL2 ANGPTL2 ANKMY1 ANKRD2 ANO10 ANO3 ANP32A ANXA11 ANXA4 ANXA5 ANXA7 AOAH AOC2 AP1G1 AP3D1 AP5Z1 APBB2 APC APEX1 APRT AQP4 ARC AREL1 ARF1 ARF6 ARFIP1 ARFIP2 ARHGAP17 ARHGAP19 ARHGAP24 ARHGAP45 ARHGDIG ARHGEF2 ARHGEF4 ARID3B ARIH1 ARL15 ARL4C ARL6IP1 ARL6IP4 ARL6IP5 ARMC8 ARMCX6 ARNT2 ARPC1A ARPC1B ARPC3 ARPP19 ARSA ARSD ASB13 ASB9 ASCC2 ASCC3 ASCL1 ASF1B ASMTL ASNS ASPHD1 ASS1 ASTN1 ATAT1 ATF1 ATF3 ATF5 ATF7IP ATG3 ATMIN ATP10B ATP13A2 ATP1A1 ATP1B1 ATP1B2 ATP1B3 ATP2A3 ATP2B1 ATP2B3 ATP5F1E ATP5IF1 ATP5MC2 ATP5ME ATP5MJ ATP5PD ATP5PF ATP6AP1 ATP6V0D1 ATP6V1A ATP6V1C1 ATP6V1E1 ATRAID ATXN2L ATXN7L3B AUNIP AURKA AURKAIP1 AURKB AVPR1A AZGP1 B4GALT1 B4GALT7 B9D1 BABAM2 BACH1 BAD BAG1 BAG3 BANF1 BANP BAZ1A BAZ1B BBC3 BCAR3 BCAS3 BCKDHB BCKDK BCL2L10 BCL3 BCL7B BCL7C BDH2 BEAN1 BEX4 BID BIN1 BIRC3 BIRC5 BLCAP BLK BLMH BLTP2 BLTP3B BMI1 BNC1 BNIP2 BORA BORCS6 BPHL BPNT2 BRCA1 BRCC3 BRIX1 BRMS1 BRPF1 BRWD1 BTAF1 BTG2 BTN2A1 BTN3A2 BTN3A3 BUB1B BUB3 BUD31 BYSL BZW1 C11orf68 C1orf159 C1orf21 C2orf68 C3AR1 C4BPB C6 CA2 CA5B CABIN1 CACNA1C CACNA1H CACNG2 CACTIN CADM3 CADPS2 CALB2 CALCOCO1 CALCOCO2 CALCRL CALML3 CALU CALY CAMK1G CAMK2A CAMK4 CAMLG CAMSAP2 CAND2 CANX CAPN10 CAPN11 CARD10 CARD14 CARF CARHSP1 CARS2 CASC3 CASK CASKIN2 CASP5 CASP6 CASP7 CASP8 CASS4 CASZ1 CAVIN1 CBFA2T3 CBLN1 CBR1 CBX5 CBY1 CCDC177 CCDC22 CCDC86 CCIN CCL20 CCL21 CCN1 CCN5 CCNA2 CCNB1IP1 CCNB2 CCND1 CCND3 CCNG1 CCNH CCR5 CCRL2 CCS CCT3 CCT4 CCT5 CCT7 CCT8 CD151 CD19 CD248 CD28 CD300C CD320 CD46 CD47 CD48 CD55 CD59 CD7 CD81 CD93 CDA CDADC1 CDC123 CDC14A CDC20 CDC25B CDCA3 CDH15 CDIP1 CDK1 CDK11A CDK19 CDK20 CDK2AP2 CDK5RAP1 CDK6 CDKL1 CDKL2 CDKN1B CDKN2C CDKN3 CELF3 CELSR3 CEMIP2 CENPA CENPN CEP131 CEP164 CEP170B CEP192 CEP250 CEP55 CERK CERS4 CETN3 CFAP44 CHAD CHAF1B CHD3 CHD5 CHEK2 CHM CHMP1B CHMP2A CHMP3 CHMP4A CHMP5 CHMP6 CHRNA10 CHRNB1 CHST7 CIAO3 CIRBP CITED1 CKB CKS2 CLASP2 CLASRP CLCA2 CLDN10 CLDN11 CLDN5 CLDN8 CLEC10A CLEC16A CLEC5A CLIC1 CLIC2 CLIC4 CLIC5 CLINT1 CLK3 CLK4 CLN6 CLPB CLSTN3 CLTB CLTC CMC2 CMKLR1 CNBP CNDP2 CNIH1 CNIH3 CNN3 CNNM3 CNOT6 CNTN2 COBLL1 COG2 COG4 COIL COL15A1 COL16A1 COL1A1 COL5A3 COL6A3 COL9A1 COL9A3 COLEC12 COLGALT1 COLQ COMMD4 COPS3 COPS5 COQ2 CORO1C CORT COTL1 COX10 COX15 COX6A1 COX6C COX7A2 COX8A CPE CPM CPNE1 CPNE3 CPNE6 CPNE7 CPOX CPT1A CPT2 CPTP CR2 CREB3L1 CRELD2 CRHR1 CRIM1 CRK CRLF3 CRY1 CRYAB CSE1L CSF1 CSF1R CSF2RB CSGALNACT2 CSK CSNK1A1 CSRNP3 CSRP1 CSRP2 CST3 CSTF1 CSTF2 CTAGE9 CTBP2 CTLA4 CTNNA2 CTNNAL1 CTNND1 CTNS CTPS1 CTRL CUL7 CWH43 CX3CR1 CXADR CXCL1 CXCL10 CXCL9 CXCR4 CXXC1 CYB5R4 CYC1 CYCS CYFIP1 CYFIP2 CYLD CYP11A1 CYP19A1 CYP20A1 CYP27A1 CYP2D6 CZIB DAG1 DAPK2 DBF4 DBF4B DBI DBR1 DCAF1 DCAF10 DCAF15 DCAF16 DCBLD2 DCK DCLK2 DCLRE1C DCPS DCTD DCTN1 DCTN2 DCTN3 DDB1 DDB2 DDIT4 DDR2 DDT DDX1 DDX10 DDX11 DDX21 DDX23 DDX39A DDX46 DDX49 DDX5 DDX56 DECR1 DENND1A DENND1B DENND3 DENND5A DENND6B DENR DERA DGCR2 DGKI DHCR24 DHDDS DHFR DHRS11 DHRS7 DHX30 DHX38 DIMT1 DIPK1A DIPK2B DIRAS2 DLD DLG2 DLG4 DLGAP5 DLST DLX5 DMAC2L DMTN DNA2 DNAAF11 DNAAF2 DNAI2 DNAJB1 DNAJB9 DNAJC16 DNAJC22 DNAJC28 DNAJC4 DNAJC9 DNMT1 DNMT3A DOCK6 DOK3 DONSON DOP1B DPF2 DPT DPYSL3 DRAP1 DSTYK DTYMK DUS1L DUS2 DUSP10 DUSP11 DUSP12 DUSP7 DUSP8 DUT DYM DYNC2H1 DYNC2I1 DYNLRB1 EBAG9 EBNA1BP2 EBP ECHDC3 ECHS1 ECI1 ECI2 ECPAS EDF1 EDN3 EED EEF1AKMT3 EEF1D EFHD2 EFS EGFR EHBP1 EHMT2 EI24 EIF1B EIF2B2 EIF3E EIF3F EIF4A1 EIF4A3 EIF4EBP1 EIF4EBP2 EIF5 ELAPOR1 ELAVL4 ELF2 ELF4 ELK4 ELL ELMO3 ELN ELOVL4 ELOVL6 EMC9 EMCN EML4 ENC1 ENDOG ENSA ENTPD7 ENTREP3 EOGT EPB41L4A EPHA5 EPM2A EPRS1 ERAP1 ERC1 ERCC2 ERCC8 ERF ERG28 ERH ERICH1 ERO1A ERP29 ESR2 ETF1 ETFA ETFB ETNK1 ETV3 ETV7 EVA1B EXD2 EXOSC2 EXOSC8 EXPH5 EXT1 EXTL1 EYA3 EZH2 F10 F13A1 FABP5 FAF2 FAM114A1 FAM13A FAM162A FAM216A FAM222B FAM3A FAM3C FAM50A FAM53C FANCG FANCI FARS2 FASN FASTKD3 FBL FBRS FBXO21 FBXO38 FBXO46 FBXO5 FBXO7 FBXO9 FBXW4 FCGBP FCGRT FEM1C FEN1 FERMT1 FERMT2 FERRY3 FEZ1 FEZ2 FGD2 FGF12 FGF9 FGFBP1 FGR FH FHL1 FHL2 FHOD3 FIBP FICD FIG4 FILIP1L FIS1 FKBP10 FKBP15 FKBP2 FKBP4 FKBP9 FKTN FLI1 FLNA FLNB FLOT2 FLRT1 FLT1 FMNL1 FMO1 FMO4 FOXI1 FOXM1 FOXO3 FOXO4 FOXRED2 FRAT1 FRG1 FRS3 FST FSTL1 FSTL3 FTL FUS FUT1 FUT6 FXN FXR2 FYN FZD5 G3BP1 GABARAPL2 GABPB1 GABRA4 GABRG2 GABRG3 GAK GAL3ST4 GALE GALNT2 GALNT7 GAMT GATAD1 GATD3 GBP1 GBX2 GCC1 GCKR GDAP2 GDF10 GDI2 GEMIN2 GEMIN4 GET1 GET3 GFRA2 GGH GGNBP2 GGT5 GID4 GIN1 GINS1 GINS4 GIPC1 GJA5 GJC1 GLB1 GLDC GLG1 GLOD4 GLRX GLRX5 GLS2 GLYR1 GMDS GMFB GMPPA GNAI2 GNAS GNB5 GNG12 GNPDA1 GNRH1 GOLGA3 GOLGA4 GOLGB1 GOLPH3 GOLT1B GOSR1 GPAA1 GPATCH2L GPBP1L1 GPC1 GPER1 GPI GPN3 GPR153 GPR183 GPR4 GPR87 GPRC5B GPT GPX3 GRAP GRB14 GRB7 GREB1 GREB1L GREM1 GREM2 GRIA2 GRIK4 GRK3 GRK5 GRM1 GRWD1 GSAP GSK3B GSS GSTO1 GTF2A2 GTF2H5 GTF3C3 GTPBP4 GTPBP8 GYG1 GYG2 H2AZ1 H2BC11 H2BC12 H2BC21 H2BC5 H6PD HACD2 HACD3 HADH HADHA HAGH HAPLN2 HAT1 HAUS4 HCCS HDAC2 HEATR3 HEATR6 HERC4 HES2 HGH1 HGSNAT HIF3A HIGD2A HINFP HIP1R HIVEP2 HK1 HLA-DQB2 HMG20B HMGA2 HMGCS1 HMGN1 HMOX1 HNRNPA1 HNRNPA2B1 HNRNPA3 HNRNPD HNRNPF HNRNPR HNRNPU HOMER3 HOXA3 HOXA6 HOXB7 HOXC13 HPF1 HRAS HRH1 HRK HS3ST3A1 HS6ST1 HSD17B10 HSD17B11 HSD17B4 HSF4 HSP90AA1 HSP90AB1 HSP90B1 HSPA13 HSPA14 HSPA8 HSPA9 HSPD1 HSPE1 HTR2B HYAL1 HYOU1 IARS1 IBTK ICAM5 ICMT ICOSLG IDH3B IDI1 IDUA IER3 IFI27 IFNAR1 IFRD2 IFT25 IFT52 IFT70A IGF2R IGFBP6 IGSF9B IK IL10 IL13RA1 IL17RA IL17RB IL36R IL7R ILF2 ILF3 ILRUN IMP3 IMPDH2 ING1 INHBB INPP4B INPP5A INSIG1 IPO5 IQCE IQGAP1 IRAK1 IRF3 ISOC1 ITCH ITGA1 ITGA6 ITGAE ITGAV ITGB1BP1 ITGB3BP ITGB5 ITPR3 ITPRID2 ITSN2 IZUMO4 JADE1 JAK2 JARID2 JMJD6 JPT1 JUN JUND KALRN KANK3 KANSL1L KAT2A KAT2B KAT6A KAT7 KATNBL1 KATNIP KAZN KBTBD11 KCNA5 KCNB1 KCNC4 KCNJ12 KCNJ3 KCNJ4 KCNJ6 KCNK2 KCNK3 KCNN4 KCTD14 KCTD9 KDELR2 KDELR3 KDM1A KDM2A KDM3A KDM4A KDM4C KDM6B KDM7A KDR KHDRBS1 KHK KIAA0513 KIF18A KIF20A KIF21B KIF23 KIF3B KIFAP3 KIFBP KIRREL1 KLF8 KLK13 KPNA3 KPNA5 KRCC1 KRT10 KRT18 KRT23 KRT31 KRT32 KRT9 L1CAM LAIR1 LAMA4 LAMB2 LAMB3 LANCL2 LAPTM4A LAPTM4B LAPTM5 LARP4 LASP1 LAT2 LBH LBR LCK LDHB LEPR LGALS1 LGALS2 LGI1 LGR4 LHCGR LHPP LIG1 LILRB3 LIN37 LINS1 LIPG LMNA LMNB1 LMNB2 LMO3 LPXN LRBA LRFN3 LRIG2 LRP1 LRP12 LRP2BP LRPAP1 LRRC15 LRRC20 LRRC41 LRRC42 LRRC49 LRRC59 LSG1 LSM14B LSM2 LSM3 LSM4 LSM5 LST1 LTA4H LTB4R LTBP1 LTBP3 LTBR LUC7L3 LY6E LY75 LY86 LYPLA1 LZTR1 LZTS1 M6PR MACO1 MACROH2A1 MAD2L1 MADD MAGED1 MAGI2 MAGOHB MAGT1 MAK16 MAN1C1 MAN2C1 MAP2K2 MAP2K6 MAP3K7CL MAP4 MAP4K2 MAPK10 MAPK7 MAPKBP1 MAPRE3 MAST2 MATN2 MAX MBNL1 MBOAT7 MBTPS2 MC4R MCAT MCC MCM2 MCM3 MCM4 MCM5 MCMBP MCOLN1 MCOLN3 MEAK7 MECP2 MED1 MED22 MED9 MEGF6 MEIS2 MELK MEPCE METTL1 METTL17 METTL22 METTL25B MFAP1 MFHAS1 MGAT3 MGP MGST2 MICA MID1 MID2 MIF MINK1 MIS12 MIS18A MIS18BP1 MKI67 MLEC MLF1 MLX MME MMP15 MMP24 MMP27 MNAT1 MOAP1 MOCS1 MOCS2 MOSPD1 MOSPD2 MPC2 MPHOSPH9 MPI MPST MPZL1 MR1 MRC2 MRE11 MRFAP1L1 MRM2 MROH7 MRPL11 MRPL12 MRPL13 MRPL15 MRPL17 MRPL18 MRPL19 MRPL23 MRPL24 MRPL33 MRPL4 MRPL42 MRPL46 MRPL58 MRPS11 MRPS12 MRPS16 MRPS18B MRPS2 MRPS30 MRPS34 MRPS35 MRPS7 MRTO4 MS4A2 MSMO1 MSN MSRB1 MT1X MT2A MTCH2 MTF1 MTFR1 MTHFD1 MTMR14 MTMR2 MTMR4 MTRR MTX2 MUL1 MVP MXRA5 MYBL2 MYBPH MYC MYCBP MYF5 MYH7B MYL12A MYL12B MYL4 MYLIP MYLK3 MYNN MYO1C MYO9A MYOM1 NAA10 NAA15 NAA40 NAA50 NAB2 NABP2 NACA NAGLU NAIP NAPA NAPG NAXD NBN NBPF10 NCAPG2 NCAPH NCKIPSD NCOA4 NCOR2 NCR3 NDC1 NDC80 NDRG3 NDUFA10 NDUFA3 NDUFA8 NDUFB1 NDUFB11 NDUFB3 NDUFS7 NDUFV1 NEB NEBL NECAB3 NEDD4L NEK11 NEK2 NEK7 NEK9 NELFB NELFCD NELL1 NET1 NEU1 NEU3 NEUROD2 NFE2 NFKBIA NFS1 NGF NIN NINJ2 NIP7 NIPA2 NIPAL2 NIPAL3 NKG7 NKRF NME4 NME6 NME7 NMT1 NNT NOC2L NOCT NOL11 NOL8 NOLC1 NOP53 NOP56 NOVA2 NPC1 NPC2 NPDC1 NPEPPS NPIPA1 NPLOC4 NPM1 NPM3 NPRL3 NQO1 NR0B2 NRDC NRDE2 NRF1 NRG2 NRGN NRIP1 NRSN2 NRXN1 NRXN2 NSA2 NSMCE4A NSMF NT5C NT5DC2 NT5DC3 NTSR2 NUDCD3 NUDT15 NUDT2 NUDT6 NUP160 NUP188 NUP205 NUP210 NUP42 NUP43 NUP58 NUP62 NUP85 NUP88 NUSAP1 NVL NXPH3 OAZ1 OGDH OGN OLA1 OLAH OLFML3 OLR1 OR12D2 ORAI2 ORC6 ORMDL2 OSBPL2 OSGIN2 OSMR OTUD4 OVOL1 OXA1L OXLD1 OXSR1 P2RX7 P3H1 PAFAH1B3 PAFAH2 PAK2 PALS1 PANK2 PAPPA PARD3 PARD6A PARP2 PARP3 PAXIP1 PBK PC PCBD1 PCBP2 PCDH8 PCDHA9 PCDHB11 PCGF2 PCID2 PCK1 PCLAF PCM1 PCMT1 PCNA PCSK1 PCTP PCYOX1L PCYT1A PDCD11 PDCD2 PDCD4 PDCD6IP PDE1B PDE4A PDE4D PDE8A PDE8B PDGFRL PDHA1 PDHX PDIA5 PDK3 PDK4 PDLIM2 PDP1 PDSS2 PDZD8 PEBP1 PEG10 PEG3 PELI1 PEMT PEX19 PEX3 PFAS PFDN5 PFKP PFN1 PGAM1 PGAP2 PGF PGM1 PGM5 PHB1 PHB2 PHC3 PHF1 PHF20L1 PHF24 PHF3 PHGDH PHKA1 PHLDA3 PHLPP2 PI4KA PIAS1 PIAS3 PIGT PIK3C2G PIK3CA PIK3CB PIK3CD PIK3R4 PIK3R5 PIN4 PIP4K2B PITPNA PITRM1 PJA1 PKM PKMYT1 PKP3 PLA2G2A PLA2G4A PLA2G6 PLCB4 PLCH1 PLEKHA2 PLEKHF1 PLEKHG3 PLEKHM1 PLIN2 PLK1 PLK4 PLOD1 PLPP1 PLPPR4 PLS1 PLXNA2 PLXNB1 PLXNB3 PLXND1 PMEL PMM2 PMP2 PMP22 PMS1 PMVK PNISR PNMA8A PNP PNRC1 POLA2 POLD2 POLD4 POLE POLG2 POLL POLR1D POLR2C POLR2G POLR2I POLR2J POLR2K POLR2L POLR3D POLR3G POLR3K POMGNT1 POMT2 POP7 POPDC2 POU6F1 PPA2 PPAT PPCDC PPCS PPFIA2 PPFIA3 PPIB PPIE PPIH PPIL2 PPM1F PPOX PPP1CA PPP1R13L PPP1R16B PPP2CB PPP2R1B PPP2R2A PPP2R2B PPP2R3A PPP2R3C PPP2R5A PPP2R5B PPP2R5C PPP2R5E PPP3CB PPP6C PPP6R2 PPWD1 PQBP1 PRC1 PRDM1 PRDM4 PRDX1 PRDX4 PRG4 PRIM1 PRKAA1 PRKAA2 PRKACA PRKAG1 PRKCD PRKCG PRKCI PRKCSH PRKD2 PRKD3 PRKRA PRKRIP1 PRMT1 PRMT3 PRMT5 PRODH2 PROSER1 PROZ PRPF18 PRPF38B PRPF4 PRPF6 PRPS2 PRR14 PRRC2A PRRG2 PRRX1 PRSS53 PRUNE1 PSD PSD4 PSMA7 PSMB1 PSMB3 PSMB4 PSMB5 PSMB6 PSMB7 PSMB8 PSMB9 PSMC1 PSMC4 PSMC6 PSMD11 PSMD12 PSMD14 PSMD3 PSMD4 PSME3 PSMG1 PSMG2 PTCD3 PTGDS PTGES2 PTGIS PTK2 PTMA PTPN2 PTPN21 PTPN22 PTPRC PTPRD PTPRF PTPRK PTPRM PTPRO PTPRU PTTG1 PTX3 PUF60 PUM3 PURA PUS1 PVALB PWP1 PYCR1 PYCR3 PYGB PYGL PYGM PYGO1 QRICH1 R3HDM1 RAB14 RAB21 RAB25 RAB32 RAB33A RAB36 RAB3GAP2 RAB4A RABEP1 RABIF RACGAP1 RAD54L2 RADX RAF1 RAI14 RALA RALBP1 RALGDS RALY RAN RANBP2 RAP1GAP2 RAP1GDS1 RASA2 RASGRF1 RASGRP1 RB1 RBBP4 RBBP7 RBCK1 RBFA RBFOX2 RBM23 RBM26 RBM34 RBM8A RCBTB2 RCHY1 RCOR3 RDH11 RECQL4 REST RETREG3 REV1 RFC2 RFC5 RFK RFPL2 RFWD3 RGCC RGN RGS14 RGS9 RHBDF1 RHCE RHEB RHOA RHOF RHOT2 RIMBP2 RING1 RIT1 RITA1 RLIG1 RNASEH1 RNASEH2A RND2 RNF114 RNF121 RNF130 RNF2 RNF24 RNF41 RNF43 RNF8 RNFT2 RNGTT RNMT RNPEPL1 ROGDI RPA2 RPA3 RPAP1 RPAP2 RPAP3 RPE RPGRIP1L RPH3AL RPIA RPL12 RPL15 RPL23A RPL24 RPL26L1 RPL27 RPL30 RPL31 RPL32 RPL35A RPL36AL RPL37 RPL41 RPLP1 RPN1 RPP30 RPS14 RPS15A RPS16 RPS19 RPS2 RPS25 RPS27 RPS27A RPS27L RPS29 RPS4X RPS4Y1 RPS6 RPS8 RRAD RRAGC RRM1 RRM2 RRN3 RRP15 RRP7A RSAD1 RSAD2 RTF1 RTL8C RTN1 RTN2 RTN4 RTRAF RUVBL1 RUVBL2 RYR2 S100A10 S100A13 S100A4 S100A6 S1PR1 SACK1E SACM1L SAE1 SALL2 SAMD4B SAP130 SAYSD1 SCAMP3 SCAMP5 SCARB1 SCARB2 SCCPDH SCD SCFD1 SCGB1D2 SCML1 SCN4A SCN8A SCP2 SCRIB SDC1 SDC2 SDHAF1 SDHB SDHC SDR39U1 SDS SEC14L5 SEC16A SEC23IP SEC24B SEC61A1 SEC61B SEC61G SECISBP2L SEH1L SELENOT SEMA3A SEMA4F SEMA6C SENP7 SEPHS1 SERINC5 SERPINA1 SERPINB13 SERPINF1 SERPING1 SERPINH1 SETD3 SF3A1 SF3B5 SFPQ SFSWAP SGCB SGK2 SGSM2 SH2B3 SH2D2A SH3BGR SH3BGRL3 SH3BP2 SH3GL3 SH3GLB1 SHB SHLD2 SHQ1 SIDT2 SIGIRR SIGMAR1 SIK3 SIM1 SIRT7 SKIC8 SKP1 SKP2 SLC10A3 SLC11A1 SLC11A2 SLC12A2 SLC12A8 SLC13A3 SLC17A9 SLC1A6 SLC22A5 SLC25A12 SLC25A15 SLC25A22 SLC25A3 SLC25A32 SLC25A36 SLC26A6 SLC27A3 SLC27A5 SLC27A6 SLC28A3 SLC2A10 SLC2A11 SLC34A2 SLC35B1 SLC35E1 SLC35E2B SLC35E3 SLC35F2 SLC35F6 SLC37A4 SLC38A1 SLC39A14 SLC3A2 SLC52A1 SLC5A1 SLC61A1 SLC67A1 SLC6A11 SLC6A12 SLC7A1 SLC7A11 SLC7A4 SLC8A1 SLC8A2 SLC9A8 SLC9D1 SLF2 SLIRP SLIT2 SLIT3 SMAP1 SMARCA5 SMARCC1 SMARCD2 SMARCD3 SMARCE1 SMC2 SMG5 SMG8 SMNDC1 SMPX SMYD5 SNCB SNF8 SNPH SNRNP200 SNRPA SNRPB2 SNRPD1 SNRPF SNRPG SNUPN SNX13 SNX16 SNX17 SNX2 SNX27 SNX6 SNX7 SOD1 SORL1 SOS2 SOX10 SOX12 SOX4 SP140L SP2 SPAG5 SPAG7 SPAG9 SPATA2 SPATA6 SPATA7 SPC25 SPCS1 SPDL1 SPEG SPI1 SPINT1 SPN SPOP SPRYD7 SPTAN1 SPTBN1 SPTBN4 SPTBN5 SPTLC2 SQOR SRBD1 SREK1 SRP72 SRPK2 SRPRB SRPX SRSF10 SRSF11 SRSF3 SRSF7 SSB SSNA1 SSR1 SSR2 SSX2IP SSX7 ST3GAL5 STAG1 STAG2 STAMBP STARD7 STARD8 STAT1 STAU1 STIL STIP1 STK24 STK38L STK39 STK4 STMN1 STMN2 STOML2 STRADA STRN STS STT3A STUB1 STUM STX11 STX6 STX7 SUB1 SUGCT SUGP1 SUPT16H SUPT6H SUPV3L1 SURF2 SUSD4 SUV39H1 SYNC SYNGR1 SYNGR2 SYNPO SYPL1 SYT11 SYT17 SYT5 SZRD1 TAB2 TACC3 TADA3 TAF10 TAF4B TAF5 TAF6L TAF9B TANC2 TANK TAOK3 TARBP1 TARBP2 TARDBP TARS2 TAS2R16 TASL TBC1D10B TBC1D5 TBCB TBL1X TBL2 TBPL1 TBX21 TBXA2R TBXAS1 TCEA2 TCERG1 TCN1 TCN2 TCOF1 TCTN3 TDP1 TEAD3 TEAD4 TEFM TELO2 TENM3 TENM4 TENT4A TERF1 TES TESC TESK1 TEX264 TFB2M TFDP2 TGFB3 TGFBI TGFBR2 TGIF1 TGOLN2 THADA THAP11 THBD THBS3 THEMIS2 THOC7 THOP1 TIMELESS TIMM13 TIMM8A TIMM9 TIMP1 TIMP4 TIPARP TK1 TK2 TLCD3A TLE1 TLE2 TLN1 TLN2 TLR5 TM4SF1 TM4SF5 TMBIM6 TMCO1 TMED10 TMED3 TMEM106C TMEM109 TMEM11 TMEM147 TMEM14A TMEM14B TMEM151B TMEM158 TMEM161A TMEM165 TMEM187 TMEM222 TMEM248 TMEM258 TMEM259 TMEM39B TMEM40 TMEM50A TMEM51 TMEM59L TMEM97 TMOD3 TMPRSS3 TMPRSS4 TMX1 TNFRSF10B TNFRSF4 TNIP1 TNIP2 TNKS TNNC1 TNNI3 TNPO1 TNPO3 TNS3 TOM1L2 TOMM20 TOMM22 TOMM70 TOP1 TOP2A TOP6BL TOR1B TP53 TP53AIP1 TP53BP2 TP73 TPI1 TPM1 TPM4 TPRKB TPX2 TRA2B TRADD TRAF3 TRAF5 TRAF6 TRAPPC2L TRAPPC3 TRHDE TRIB1 TRIB3 TRIM13 TRIM25 TRIM28 TRIM31 TRIM5 TRIM66 TRIM68 TRIP12 TRIP6 TRIT1 TRMT11 TRMT112 TRNAU1AP TRO TRPC4 TRPC6 TSC2 TSC22D1 TSFM TSG101 TSHZ2 TSKS TSKU TSLIG3A TSNAX TSNAXIP1 TSPAN13 TSPAN14 TSPAN5 TSPAN6 TSPAN9 TSPYL1 TSR1 TSR2 TSR3 TTC17 TTC19 TTC23 TTC33 TTC4 TTF2 TTK TTLL12 TTLL5 TTN TUBA4A TUBA8 TUBB TUBB3 TUBB6 TUSC2 TWF2 TXLNA TXN TXNL4A TXNRD1 TXNRD2 TYROBP U2AF2 U2SURP UAP1 UAP1L1 UBA1 UBA3 UBA52 UBE2C UBE2D3 UBE2G1 UBE2I UBE2L6 UBE2Q1 UBE2S UBE2Z UBN1 UBOX5 UBR4 UBTD1 UBXN2B UBXN4 UCHL5 UCP2 UEVLD UFL1 UFM1 UGDH ULK2 UNC119B UNC5C UNC93A UQCR10 UQCRC1 UQCRFS1 UQCRQ UROS USF2 USP16 USP25 USP27X USP33 USP34 USP49 USP7 USP8 UTP18 UTP25 UXT VAC14 VAMP1 VAPB VAT1 VCL VCP VCPKMT VDAC1 VDAC2 VEGFA VEGFB VGLL3 VIM VPS16 VPS72 VPS9D1 VRK1 VTI1B VTN WAC WARS1 WASHC5 WDCP WDFY3 WDR1 WDR26 WDR43 WDR45B WDR59 WDR7 WDR77 WDR82 WDR91 WIPF2 WLS WNT4 WNT5B WNT7A WRAP73 WSCD1 WWC1 WWC3 WWOX WWTR1 XDH XPA XPO1 XPO6 XPOT YBX1 YBX3 YIPF5 YKT6 YLPM1 YRDC YTHDC1 YTHDF2 YTHDF3 YWHAQ ZBP1 ZBTB14 ZBTB38 ZBTB43 ZBTB7B ZC3H11A ZC3H12A ZC3H15 ZC3H3 ZC3H7B ZC4H2 ZCCHC2 ZDHHC7 ZEB1 ZER1 ZFHX2 ZFP64 ZFPM2 ZFX ZFYVE26 ZKSCAN8 ZMPSTE24 ZMYND8 ZNF112 ZNF117 ZNF12 ZNF124 ZNF133 ZNF135 ZNF140 ZNF154 ZNF16 ZNF174 ZNF175 ZNF184 ZNF185 ZNF207 ZNF211 ZNF219 ZNF224 ZNF225 ZNF234 ZNF254 ZNF267 ZNF304 ZNF335 ZNF343 ZNF350 ZNF391 ZNF395 ZNF408 ZNF426 ZNF440 ZNF442 ZNF536 ZNF606 ZNF623 ZNF667 ZNF672 ZNF7 ZNF711 ZNF750 ZNF79 ZNHIT2 ZNHIT3 ZNHIT6 ZSCAN12 ZSCAN32 ZSCAN9 ZWILCH ZWINT ZYX
